Paper: PMC11408698
Source: Rummagene, which extracts columns of genes from supplementary tables. Genes are given as human symbols even where the study used another organism, and not in the table's order.

Column: 41598_2024_Article_72279.nxml-Table_3-No
Genes (8): F9, F5, F8, F2, ATP5PF, F3, F7, F10

Column: 41598_2024_Article_72279.nxml-Table_4-No
Genes (10): F5, F3, F10, F8, F12, F9, F11, F7, ATP5PF, F2
